Paper: PMC6282857 (part 1 of 2)
Gene lists read by software from the paper's tables and supplementary files (Rummagene). Names were converted to human gene symbols, whatever the organism studied; row order is not kept.

Column: GCC-57-653-s002.xlsx-4-Unnamed_5
Caption: Frozen skin biopsies from nine patients with tumor‐stage MF (IIB‐IVA2, Supporting Information Table **1**)  Supplementary Table 1 Clinical information of samples used in the study Supplementary Table 2 Mapping and Coverage metrics of samples subjected to WGS Supplementary Table 3 BAC probes used in FISH experiments Supplementary Table 4 Genomic rearragements detected by WGS Supplementary Table 5 Fusion transcripts detected by RNA‐seq Supplementary Table 6 Genes affected by genomic rearrangements Supplementary Table 7 Genes affected by genomic rearrangements and implicated in cancer Supplementary Table 8 Functional annotation (Biological process) of genes affected by genomic rearrangements Supplementary Table 9 Functional annotation (Protein Class) of genes affected by genomic rearrangements Supplementary Table 10 Minimal common regions (MCRs) between copy number alterations Supplementary Table 11 Genes screened for deleterious SNVs Supplementary Table 12 SNVs predicted as deleterious by Polyphen‐2 & SIFT Supplementary Table 13 Differentially expressed genes in MF when compared to CD4+ T cells Supplementary Table 14 Differentially expressed genes implicated in cancer Supplementary Table 15 GSEA: Expression signatures enriched in MF when compared to CD4+ T cells Supplementary Table 16 Up‐regulated and down‐regulated processes/pathways in MF  Click here for additional data file
Genes (142): AACS, ADGRE1, ADGRV1, AGL, ANK3, ANKRD11, ARHGAP26, ARHGAP6, ARID4B, ATF7, ATXN1, AXDND1, BACH2, BLM, C2orf80, CAAP1, CACNA2D1, CBFA2T3, CBX3, CCDC7, CCR7, CDKN2A, CDKN2B, CETN3, CHIC1, CLDN16, CLEC16A, CNTN5, COLGALT2, CUL5, CUL9, DCDC2B, DDX54, DHRS12, DLEU7, DMD, DTNB, DYRK3, EBPL, ELF1, ENO3, ENOX1, EXPH5, EYA3, EYS, FBN2, FLAD1, FOCAD, FSTL4, FUT9, GMPR, HECTD4, IGF1R, ITIH4, KCNQ5, KCNV2, KDM5B, KDM6A, KHDRBS2, KIAA1210, KIF4A, KIF9, KLHL13, LATS2, LMF1, LRRC14, LYZL2, MFHAS1, MLLT3, MSLN, MYO16, NAA25, NAV2, NCMAP, NEK7, NEU4, NR3C1, NRG3, PAPSS2, PBX1, PEX14, PHKA1, PKIB, PLXNA1, QRICH1, RBPJ, RFX2, RNASEH2B, RNF19A, RNF34, RPS6KA3, RSPH3, RUNX3, SARNP, SCAPER, SCARB1, SEH1L, SESN1, SGCZ, SHLD1, SLC24A2, SLC2A5, SLC35A3, SLC35F3, SLC44A1, SMARCC1, SMPX, SOBP, SPHKAP, SPTBN1, SRRM2, SSH2, ST3GAL3, ST8SIA4, STAB2, SV2B, TAF6, TBC1D16, TBL1X, TDRD3, THSD1, THSD7B, TK1, TMEM132B, TMEM234, TNP2, TPTE2, TRAPPC2, TSLIG1, TWIST2, USP48, VASH2, VPS33B, WAC, WASF1, WDR82, YARS1, YTHDF3, ZBTB8A, ZMYM2, ZNF207, ZNF592

Column: GCC-57-653-s002.xlsx-4-Unnamed_6
Genes (156): ACER1, ADORA2B, ANK3, ANKRD13A, ANOS1, ARHGAP26, ARMC2, ASS1, ASXL2, BAIAP2, BATF3, BCLAF3, BTBD7, C3, CA10, CACNA1I, CCDC22, CCDC3, CCDC32, CCR7, CD96, CDC14A, CELF2, CHD2, CLCC1, CLEC16A, CLPP, CNKSR2, COL23A1, COLGALT2, CUL5, CYB5D2, DENND1B, DENND4C, DOCK9, DOT1L, DYNC2H1, EBPL, EIF4A1, ELF1, ENOX1, EXOC6, EXPH5, EYS, FBXO22, FBXW7, FLYWCH1, FLYWCH2, FOCAD, FOXP3, FSTL4, GATAD2B, GATD3, GIT2, GJA9, GON4L, GRAP2, HTR2C, IGF1R, IL1RAP, IL1RAPL1, ITIH1, ITSN2, KAZN, KCNV2, KIF4A, KIF9, LAMB4, LCK, LIFR, LIMD2, LIPJ, LPP, MACF1, MAMLD1, MAP4, MLLT3, MMP28, MYO19, MYO1E, NAA25, NBPF8, NPLOC4, NSMCE2, ODAD2, OLFML2B, ORM2, PBXIP1, PIGT, PIK3AP1, PLCE1, PLXNA1, PRC1, PSMD5, PTBP1, PTPN11, PTPRC, PUM3, QTGAL, RAB40B, RAB9A, RHNO1, RMI2, RNLS, RPRD1A, RPUSD3, RRAGC, RSPH3, RTN4RL1, RUNX3, RYR1, SCAPER, SEH1L, SETD5, SFMBT1, SGCZ, SH3KBP1, SHLD1, SLC24A2, SLC35A3, SLC44A1, SMARCC1, SNX14, SPECC1, SRRM2, ST3GAL3, ST8SIA4, STAB2, SUDS3, TAF15, TARBP1, TBCD, TBX18, TCF7L1, TDRD3, TENM2, TMEM26, TMEM266, TP53, TP63, TRAF1, TSLIG1, TSNAX, TSPAN16, TSPAN8, TXNDC11, TYW1B, USP36, USP9Y, VASH2, VAV1, WDFY2, WRAP53, YARS1, ZBTB7B, ZFR2

Column: GCC-57-653-s002.xlsx-6-Supplementary_Table_6_Genes_affected_by_genomic_rearrangements
Genes (261): AACS, ACER1, ADGRE1, ADGRV1, ADORA2B, AGL, ANK3, ANKRD11, ANKRD13A, ANOS1, ARHGAP26, ARHGAP6, ARID4B, ARMC2, ASS1, ASXL2, ATF7, ATXN1, AXDND1, BACH2, BAIAP2, BATF3, BCLAF3, BLM, BTBD7, C2orf80, C3, CA10, CAAP1, CACNA1I, CACNA2D1, CBFA2T3, CBX3, CCDC22, CCDC3, CCDC32, CCDC7, CCR7, CD96, CDC14A, CDKN2A, CDKN2B, CELF2, CETN3, CHD2, CHIC1, CLCC1, CLDN16, CLEC16A, CLPP, CNKSR2, CNTN5, COL23A1, COLGALT2, CUL5, CUL9, CYB5D2, DCDC2B, DDX54, DENND1B, DENND4C, DHRS12, DLEU7, DMD, DOCK9, DOT1L, DTNB, DYNC2H1, DYRK3, EBPL, EIF4A1, ELF1, ENO3, ENOX1, EXOC6, EXPH5, EYA3, EYS, FBN2, FBXO22, FBXW7, FLAD1, FLYWCH1, FLYWCH2, FOCAD, FOXP3, FSTL4, FUT9, GATAD2B, GATD3, GIT2, GJA9, GMPR, GON4L, GRAP2, HECTD4, HTR2C, IGF1R, IL1RAP, IL1RAPL1, ITIH1, ITIH4, ITSN2, KAZN, KCNQ5, KCNV2, KDM5B, KDM6A, KHDRBS2, KIAA1210, KIF4A, KIF9, KLHL13, LAMB4, LATS2, LCK, LIFR, LIMD2, LIPJ, LMF1, LPP, LRRC14, LYZL2, MACF1, MAMLD1, MAP4, MFHAS1, MLLT3, MMP28, MSLN, MYO16, MYO19, MYO1E, NAA25, NAV2, NBPF8, NCMAP, NEK7, NEU4, NPLOC4, NR3C1, NRG3, NSMCE2, ODAD2, OLFML2B, ORM2, PAPSS2, PBX1, PBXIP1, PEX14, PHKA1, PIGT, PIK3AP1, PKIB, PLCE1, PLXNA1, PRC1, PSMD5, PTBP1, PTPN11, PTPRC, PUM3, QRICH1, QTGAL, RAB40B, RAB9A, RBPJ, RFX2, RHNO1, RMI2, RNASEH2B, RNF19A, RNF34, RNLS, RPRD1A, RPS6KA3, RPUSD3, RRAGC, RSPH3, RTN4RL1, RUNX3, RYR1, SARNP, SCAPER, SCARB1, SEH1L, SESN1, SETD5, SFMBT1, SGCZ, SH3KBP1, SHLD1, SLC24A2, SLC2A5, SLC35A3, SLC35F3, SLC44A1, SMARCC1, SMPX, SNX14, SOBP, SPECC1, SPHKAP, SPTBN1, SRRM2, SSH2, ST3GAL3, ST8SIA4, STAB2, SUDS3, SV2B, TAF15, TAF6, TARBP1, TBC1D16, TBCD, TBL1X, TBX18, TCF7L1, TDRD3, TENM2, THSD1, THSD7B, TK1, TMEM132B, TMEM234, TMEM26, TMEM266, TNP2, TP53, TP63, TPT1, TPTE2, TRAF1, TRAPPC2, TSLIG1, TSNAX, TSPAN16, TSPAN8, TWIST2, TXNDC11, TYW1B, USP36, USP48, USP9Y, VASH2, VAV1, VPS33B, WAC, WASF1, WDFY2, WDR82, WRAP53, YARS1, YTHDF3, ZBTB7B, ZBTB8A, ZFR2, ZMYM2, ZNF207, ZNF592

Column: GCC-57-653-s002.xlsx-7-Supplementary_Table_7_Genes_affected_by_genomic_rearrangements_and_implicated_in_cancer_NCG_5_0
Genes (46): ADGRV1, ANK3, ARHGAP26, ASXL2, BLM, C3, CACNA2D1, CBFA2T3, CDKN2A, CDKN2B, CHD2, CNTN5, DMD, DOT1L, EXPH5, EYS, FBXW7, KDM6A, KHDRBS2, LCK, LIFR, LPP, MACF1, MLLT3, NRG3, PBX1, PIK3AP1, PTPN11, PTPRC, RMI2, RPS6KA3, RYR1, SPECC1, SPHKAP, TAF15, TBX18, TENM2, THSD7B, TMEM132B, TP53, TP63, TPTE2, VAV1, WAC, ZFR2, ZMYM2

Column: GCC-57-653-s002.xlsx-8-Unnamed_1
Genes (147): AACS, ACER1, ADGRV1, ADORA2B, ANK3, ARHGAP26, ARHGAP6, ARID4B, ASS1, ATF7, BACH2, BAIAP2, BCLAF3, BLM, C3, CACNA1I, CBFA2T3, CBX3, CCDC22, CDC14A, CDKN2A, CDKN2B, CETN3, CLDN16, CLPP, COLGALT2, CUL5, DCDC2B, DDX54, DENND4C, DOCK9, DOT1L, DYNC2H1, EBPL, EIF4A1, ELF1, ENO3, ENOX1, FBN2, FLAD1, FOXP3, FUT9, GIT2, GJA9, GMPR, GON4L, GRAP2, HECTD4, HTR2C, IL1RAP, IL1RAPL1, ITIH1, ITIH4, ITSN2, KCNQ5, KCNV2, KDM5B, KDM6A, KHDRBS2, KIF4A, KIF9, KLHL13, LAMB4, LATS2, LCK, LIPJ, LPP, MLLT3, MSLN, MYO16, MYO19, MYO1E, NAA25, NEK7, NEU4, NPLOC4, NR3C1, NRG3, OLFML2B, PAPSS2, PBX1, PHKA1, PIGT, PKIB, PLCE1, PLXNA1, PRC1, PTPN11, PTPRC, QRICH1, RAB40B, RBPJ, RFX2, RNF19A, RNF34, RPS6KA3, RRAGC, RSPH3, RUNX3, RYR1, SEH1L, SESN1, SFMBT1, SGCZ, SH3KBP1, SLC24A2, SLC35A3, SMARCC1, SNX14, SPHKAP, SPTBN1, SSH2, ST3GAL3, STAB2, SUDS3, SV2B, TAF15, TAF6, TARBP1, TBC1D16, TBCD, TBL1X, TBX18, TCF7L1, TENM2, THSD7B, TK1, TMEM266, TNP2, TP53, TP63, TPT1, TPTE2, TRAF1, TSPAN16, TSPAN8, TWIST2, TXNDC11, VAV1, VPS33B, WDFY2, WDR82, YARS1, ZBTB8A, ZFR2, ZMYM2, ZNF207

Column: GCC-57-653-s002.xlsx-9-Unnamed_1
Genes (143): AACS, ACER1, ADORA2B, AGL, ARHGAP26, ARHGAP6, ARID4B, ASS1, ATF7, BAIAP2, BCLAF3, C3, CA10, CACNA1I, CBFA2T3, CBX3, CDKN2A, CDKN2B, CETN3, CHD2, CLDN16, CLPP, CNKSR2, COLGALT2, CUL5, CYB5D2, DDX54, DOCK9, DOT1L, DYNC2H1, DYRK3, EBPL, EIF4A1, ELF1, ENO3, ENOX1, EXOC6, FBN2, FLAD1, FOXP3, FSTL4, FUT9, GATAD2B, GIT2, GJA9, GMPR, GON4L, GRAP2, HECTD4, HTR2C, IL1RAP, IL1RAPL1, ITIH1, ITIH4, ITSN2, KDM5B, KDM6A, KHDRBS2, KIF4A, KIF9, LAMB4, LATS2, LCK, LIFR, LIMD2, LIPJ, LPP, MLLT3, MSLN, MYO16, MYO19, MYO1E, NAA25, NEK7, NEU4, NR3C1, NRG3, ODAD2, OLFML2B, PAPSS2, PBX1, PEX14, PHKA1, PKIB, PLCE1, PRC1, PTPN11, PTPRC, QRICH1, QTGAL, RBPJ, RFX2, RNF19A, RNF34, RPRD1A, RPS6KA3, RRAGC, RSPH3, RUNX3, RYR1, SEH1L, SESN1, SFMBT1, SGCZ, SH3KBP1, SLC24A2, SLC35A3, SLC44A1, SMARCC1, SNX14, SPTBN1, ST3GAL3, STAB2, TAF15, TAF6, TARBP1, TBC1D16, TBCD, TBX18, TENM2, THSD7B, TK1, TMEM266, TNP2, TP53, TP63, TPT1, TPTE2, TRAF1, TRAPPC2, TSPAN16, TSPAN8, TWIST2, TYW1B, VAV1, VPS33B, WASF1, WDFY2, WDR82, ZBTB8A, ZFR2, ZMYM2, ZNF207

Column: GCC-57-653-s002.xlsx-10-Unnamed_5
Genes (10): ARID1A, CDKN2A, CHD1, COL4A2, CYP2C9, JARID2, MYC, PTEN, SOCS1, TLE4

Column: GCC-57-653-s002.xlsx-11-Supplementary_Table_11_Genes_screened_for_deleterious_SNVs
Genes (1449): ABL1, ACTB, ACTL6A, ACTL6B, ADCY1, ADCY2, ADCY3, ADCY4, ADCY5, ADCY6, ADCY7, ADCY8, ADCY9, AEBP2, AGER, AGTR1, AICDA, AIM2, AKT1, AKT2, AKT3, ALOX5, ANAPC1, ANAPC10, ANAPC11, ANAPC13, ANAPC2, ANAPC4, ANAPC5, ANAPC7, ANGPT1, ANGPT2, ANGPT4, AOX1, APC, APC2, APEX1, APPL1, AR, ARAF, ARHGEF1, ARHGEF11, ARHGEF12, ARHGEF3, ARID1A, ARID1B, ARID2, ARID4A, ARID4B, ARID5B, ARIH2, ARNT, ARNT2, ARRB1, ARRB2, ASH1L, ASH2L, ATF2, ATF4, ATF6B, ATF7IP, ATM, ATR, ATRAID, ATXN7, ATXN7L3, AXIN1, AXIN2, B2M, BACH2, BAD, BATF, BAX, BCL10, BCL11B, BCL2, BCL2L1, BCL2L11, BCL6, BCOR, BCR, BDKRB1, BDKRB2, BDNF, BID, BIRC2, BIRC3, BIRC5, BIRC7, BLK, BLNK, BMI1, BMP2, BMP4, BMX, BRAF, BRCA1, BRCA2, BRD1, BRD8, BRMS1, BRPF1, BRPF3, BRWD1, BTK, BUB1, BUB1B, BUB3, C1QBP, C8orf44-SGK3, CABIN1, CACNA1A, CACNA1B, CACNA1C, CACNA1D, CACNA1E, CACNA1F, CACNA1G, CACNA1H, CACNA1I, CACNA1S, CACNA2D1, CACNA2D2, CACNA2D3, CACNA2D4, CACNB1, CACNB2, CACNB3, CACNB4, CACNG1, CACNG2, CACNG3, CACNG4, CACNG5, CACNG6, CACNG7, CACNG8, CALCOCO2, CALM1, CALM2, CALM3, CARD11, CARD9, CARM1, CARMIL2, CASP3, CASP8, CASP9, CBL, CBLB, CBLC, CCDC6, CCL2, CCL5, CCNA1, CCNA2, CCNB1, CCNB2, CCNB3, CCND1, CCND2, CCND3, CCNE1, CCNE2, CCNH, CCR2, CCR4, CD14, CD19, CD247, CD274, CD276, CD28, CD2AP, CD34, CD38, CD3D, CD3E, CD3G, CD4, CD40LG, CD44, CD46, CD58, CD79A, CD80, CD82, CD86, CD8A, CD8B, CDC14A, CDC14B, CDC16, CDC20, CDC23, CDC25A, CDC25B, CDC25C, CDC26, CDC27, CDC37, CDC42, CDC45, CDC6, CDC7, CDCP1, CDH1, CDIP1, CDK1, CDK2, CDK4, CDK6, CDK7, CDKN1A, CDKN1B, CDKN1C, CDKN2A, CDKN2B, CDKN2C, CDKN2D, CEACAM1, CEACAM5, CEBPA, CEBPB, CEBPD, CHAD, CHD3, CHD4, CHEK1, CHEK2, CHRM1, CHRM2, CHUK, CIITA, CISH, CKS1B, CKS2, CLOCK, CNTF, CNTFR, COL1A1, COL1A2, COL2A1, COL4A1, COL4A2, COL4A3, COL4A4, COL4A5, COL4A6, COL6A1, COL6A2, COL6A3, COL6A5, COL6A6, COL9A1, COL9A2, COL9A3, COMP, COPRS, CREB1, CREB3, CREB3L1, CREB3L2, CREB3L3, CREB3L4, CREB5, CREBBP, CRK, CRKL, CRLF2, CRTC2, CSF1, CSF1R, CSF2, CSF2RA, CSF2RB, CSF3, CSF3R, CSH1, CSH2, CSK, CSNK1A1, CTBP1, CTBP2, CTCF, CTF1, CTLA4, CTNNA1, CTNNA2, CTNNA3, CTNNB1, CUL1, CUL2, CXCL10, CXCL12, CXCL8, CXCR4, CYCS, CYLD, DAPK1, DAPK2, DAPK3, DAPP1, DAXX, DBF4, DCC, DCLRE1C, DDIT3, DDIT4, DHX58, DMAP1, DNMT3A, DOT1L, DPY30, DR1, DUSP1, DUSP10, DUSP16, DUSP2, DUSP3, DUSP4, DUSP5, DUSP6, DUSP7, DUSP8, DUSP9, DVL1, DVL2, DVL3, E2F1, E2F2, E2F3, E2F4, E2F5, ECSIT, EDNRA, EDNRB, EED, EFNA1, EFNA2, EFNA3, EFNA4, EFNA5, EGF, EGFR, EGLN1, EGLN2, EGLN3, EHMT1, EHMT2, EIF4B, EIF4E, EIF4E1B, EIF4E2, EIF4EBP1, ELK1, ELK4, ELOB, ELOC, ELP1, ELP2, ELP3, ELP4, ELP5, ELP6, ENY2, EP300, EP400, EPAS1, EPC1, EPHA2, EPO, EPOR, ERBB2, ERC1, ESPL1, ETS1, EZH2, F2R, F2RL3, FADD, FAS, FASLG, FER, FGF1, FGF10, FGF11, FGF12, FGF13, FGF14, FGF16, FGF17, FGF18, FGF19, FGF2, FGF20, FGF21, FGF22, FGF23, FGF3, FGF4, FGF5, FGF6, FGF7, FGF8, FGF9, FGFR1, FGFR2, FGFR3, FGFR4, FH, FHL1, FLI1, FLNA, FLNB, FLNC, FLT1, FLT3, FLT3LG, FLT4, FN1, FOS, FOXO1, FOXO3, FOXP3, FYB1, FYN, FZD1, FZD10, FZD2, FZD3, FZD4, FZD5, FZD6, FZD7, FZD8, FZD9, FZR1, G6PC1, G6PC2, G6PC3, GADD45A, GADD45B, GADD45G, GATA1, GATA2, GATA3, GATA6, GATAD2A, GATAD2B, GDF15, GFAP, GFI1B, GH1, GH2, GHR, GIMAP5, GLI1, GLI2, GLI3, GNA11, GNA12, GNA13, GNAI1, GNAI2, GNAI3, GNAL, GNAQ, GNAS, GNB1, GNB2, GNB3, GNB4, GNB5, GNG10, GNG11, GNG12, GNG13, GNG2, GNG3, GNG4, GNG5, GNG7, GNG8, GNGT1, GNGT2, GPS2, GPX1, GRAP2, GRB2, GRK6, GSK3B, GSTP1, GYS1, GYS2, GZMA, GZMB, H2AB1, H2AC1, H2AC11, H2AC12, H2AC13, H2AC14, H2AC15, H2AC16, H2AC17, H2AC18, H2AC19, H2AC20, H2AC21, H2AC25, H2AC4, H2AC6, H2AC7, H2AC8, H2AJ, H2AX, H2AZ1, H2AZ2, H2BC1, H2BC11, H2BC12, H2BC13, H2BC14, H2BC15, H2BC17, H2BC18, H2BC21, H2BC26, H2BC3, H2BC5, H2BC9, H3C1, H3C10, H3C11, H3C12, H3C13, H3C14, H3C15, H3C2, H3C3, H3C4, H3C6, H3C7, H3C8, H4C1, H4C11, H4C12, H4C13, H4C14, H4C15, H4C16, H4C2, H4C3, H4C4, H4C5, H4C6, H4C8, H4C9, HAT1, HAVCR1, HAVCR2, HCFC1, HCK, HCLS1, HDAC1, HDAC10, HDAC2, HDAC3, HDAC8, HGF, HHIP, HIF1A, HLA-DMA, HLA-DMB, HLA-DOA, HLA-DOB, HLA-DPA1, HLA-DQA1, HLA-DQA2, HLA-DQB1, HLA-DRA, HLA-DRB1, HLA-DRB3, HLA-DRB4, HLA-DRB5, HMG20B, HMOX1, HRAS, HSP90AA1, HSP90AB1, HSP90B1, HSPA1A, HSPA1B, HSPA1L, HSPA2, HSPA6, HSPA8, HSPB1, IBSP, ICAM2, ICOS, ID3, IDO1, IFI16, IFIH1, IFNA1, IFNA10, IFNA13, IFNA14, IFNA16, IFNA17, IFNA2, IFNA21, IFNA4, IFNA5, IFNA6, IFNA7, IFNA8, IFNAR1, IFNAR2, IFNB1, IFNE, IFNG, IFNGR1, IFNGR2, IFNK, IFNL1, IFNL2, IFNL3, IFNLR1, IFNW1, IGF1, IGF1R, IKBKB, IKBKE, IKBKG, IKZF1, IKZF3, IL10, IL10RA, IL10RB, IL11, IL11RA, IL12A, IL12B, IL12RB1, IL12RB2, IL13, IL13RA1, IL13RA2, IL15, IL15RA, IL17D, IL19, IL1A, IL1B, IL1R1, IL1R2, IL1RN, IL2, IL20, IL20RA, IL20RB, IL21, IL21R, IL22, IL22RA1, IL22RA2, IL23A, IL23R, IL24, IL27RA, IL2RA, IL2RB, IL2RG, IL3, IL3RA, IL4, IL4R, IL5, IL5RA, IL6, IL6R, IL6ST, IL7, IL7R, IL9, IL9R, ING3, ING4, ING5, INPP5D, INPPL1, INS, INSR, IRAK1, IRAK2, IRAK3, IRAK4, IRF1, IRF2, IRF3, IRF4, IRF5, IRF6, IRF7, IRF8, IRF9, IRS1, ITCH, ITGA1, ITGA10, ITGA11, ITGA2, ITGA2B, ITGA3, ITGA4, ITGA5, ITGA6, ITGA7, ITGA8, ITGA9, ITGAV, ITGB1, ITGB3, ITGB4, ITGB5, ITGB6, ITGB7, ITGB8, ITK, ITPR1, ITPR2, ITPR3, JADE1, JADE2, JADE3, JAK1, JAK2, JAK3, JMJD6, JMJD7-PLA2G4B, JUN, JUNB, JUND, JUP, KANSL1, KANSL2, KANSL3, KAT14, KAT2A, KAT2B, KAT5, KAT6A, KAT6B, KAT7, KAT8, KDM1A, KDM1B, KDM2A, KDM2B, KDM3A, KDM3B, KDM4A, KDM4B, KDM4C, KDM4D, KDM5A, KDM5B, KDM5C, KDM5D, KDM6A, KDM6B, KDM7A, KDM8, KDR, KIT, KITLG, KLK3, KMT2A, KMT2B, KMT2C, KMT2D, KMT2E, KMT5A, KMT5B, KMT5C, KRAS, LAG3, LAMA1, LAMA2, LAMA3, LAMA4, LAMA5, LAMB1, LAMB2, LAMB3, LAMB4, LAMC1, LAMC2, LAMC3, LAMTOR3, LAT, LAT2, LATS1, LCK, LCP1, LCP2, LEF1, LEP, LEPR, LGALS1, LGALS3, LIF, LIFR, LITAF, LOC102723407, LPAR1, LPAR2, LPAR3, LPAR4, LPAR5, LPAR6, LSP1, LYN, MAD1L1, MAD2L1, MAD2L2, MALT1, MAP2K1, MAP2K2, MAP2K3, MAP2K4, MAP2K5, MAP2K6, MAP2K7, MAP3K1, MAP3K11, MAP3K12, MAP3K13, MAP3K14, MAP3K2, MAP3K20, MAP3K3, MAP3K4, MAP3K5, MAP3K6, MAP3K7, MAP3K8, MAP4K1, MAP4K2, MAP4K3, MAP4K4, MAPK1, MAPK10, MAPK11, MAPK12, MAPK13, MAPK14, MAPK3, MAPK7, MAPK8, MAPK8IP1, MAPK8IP2, MAPK8IP3, MAPK9, MAPKAPK2, MAPKAPK3, MAPKAPK5, MAPT, MAVS, MAX, MBD3, MBIP, MCL1, MCM2, MCM3, MCM4, MCM5, MCM6, MCM7, MCRS1, MDM2, MEAF6, MECOM, MEF2C, MET, MITF, MKNK1, MKNK2, MLH1, MLST8, MME, MMP1, MMP2, MMP9, MNDA, MORF4L1, MORF4L2, MOS, MPL, MPO, MRAS, MRGBP, MRTFA, MSH2, MSH3, MSH6, MSL1, MSL2, MSL3, MTA1, MTA2, MTA3, MTCP1, MTOR, MYB, MYC, MYD88, NCAM1, NCF1, NCF2, NCF4, NCK1, NCOA1, NCOA2, NCOA4, NCOR1, NCOR2, NDRG1, NF1, NFAT5, NFATC1, NFATC2, NFATC3, NFATC4, NFIL3, NFKB1, NFKB2, NFKBIA, NFKBIB, NFKBIE, NFKBIZ, NGF, NGFR, NKX3-1, NLK, NLRP1, NLRX1, NOD1, NOS2, NOS3, NQO1, NR1D1, NR4A1, NRAS, NSD1, NSD2, NSD3, NT5E, NTF3, NTF4, NTRK1, NTRK2, OAS1, OGT, ORC1, ORC2, ORC3, ORC4, ORC5, ORC6, OSM, OSMR, OTUD5, OTUD7B, OTULIN, PADI1, PADI2, PADI3, PADI4, PADI6, PAK1, PAK2, PAK3, PAK4, PAK5, PAK6, PAWR, PAX3, PAX5, PAX8, PBRM1, PBX1, PCK1, PCK2, PCNA, PDCD1, PDCD1LG2, PDGFA, PDGFB, PDGFC, PDGFD, PDGFRA, PDGFRB, PDLIM2, PDPK1, PECAM1, PELI1, PGF, PHF2, PHF20, PHF21A, PHF8, PHLPP1, PHLPP2, PIAS1, PIAS2, PIAS3, PIAS4, PIK3AP1, PIK3CA, PIK3CB, PIK3CD, PIK3CG, PIK3R1, PIK3R2, PIK3R3, PIK3R4, PIK3R5, PIM1, PIM2, PIM3, PIR, PKMYT1, PKN1, PKN2, PKN3, PLA2G4A, PLA2G4B, PLA2G4C, PLA2G4D, PLA2G4E, PLA2G4F, PLCB1, PLCB2, PLCB3, PLCB4, PLCG1, PLCG2, PLD1, PLEKHG5, PLK1, PML, POT1, PPARD, PPARG, PPIA, PPM1A, PPM1B, PPP2CA, PPP2CB, PPP2R1A, PPP2R1B, PPP2R2A, PPP2R2B, PPP2R2C, PPP2R2D, PPP2R3A, PPP2R3B, PPP2R3C, PPP2R5A, PPP2R5B, PPP2R5C, PPP2R5D, PPP2R5E, PPP3CA, PPP3CB, PPP3CC, PPP3R1, PPP3R2, PPP5C, PRDM1, PRDM16, PRDM9, PRKAA1, PRKAA2, PRKACA, PRKACB, PRKACG, PRKCA, PRKCB, PRKCG, PRKCQ, PRKDC, PRKG1, PRL, PRLR, PRMT1, PRMT3, PRMT5, PRMT6, PRMT7, PSIP1, PSMB8, PTCH1, PTCH2, PTEN, PTGER1, PTGER2, PTGER3, PTGER4, PTGS1, PTGS2, PTK2, PTK2B, PTPN11, PTPN2, PTPN22, PTPN5, PTPN6, PTPN7, PTPRC, PTPRN2, PTPRR, PTTG1, PTTG2, PVR, RABGEF1, RAC1, RAC2, RAC3, RAD21, RAD51, RAF1, RAG1, RALA, RALB, RALBP1, RALGDS, RAP1A, RAP1B, RAPGEF2, RARA, RARB, RASA1, RASA2, RASGRF1, RASGRF2, RASGRP1, RASGRP2, RASGRP3, RASGRP4, RASSF1, RASSF5, RB1, RBBP4, RBBP5, RBBP7, RBL1, RBL2, RBX1, RCOR1, REL, RELA, RELB, RELN, REST, RET, RFXAP, RHEB, RHOA, RIGI, RIOX2, RIPK1, RIPK2, RIPK3, RIPK4, ROCK1, ROCK2, RPS2, RPS6, RPS6KA1, RPS6KA2, RPS6KA3, RPS6KA4, RPS6KA5, RPS6KA6, RPS6KB1, RPS6KB2, RPTOR, RRAS, RRAS2, RSAD2, RUNX1, RUNX1T1, RUVBL1, RUVBL2, RXRA, RXRB, RXRG, SAP130, SAP18, SAP30, SAP30L, SARM1, SETD1A, SETD1B, SETD2, SETD3, SETD6, SETD7, SETDB1, SETDB2, SFN, SGF29, SGK1, SGK2, SGK3, SH2D1A, SH3KBP1, SHARPIN, SHH, SIRPA, SIT1, SIVA1, SKP1, SKP2, SLC2A1, SMAD2, SMAD3, SMAD4, SMARCA2, SMARCA4, SMARCB1, SMARCC1, SMARCC2, SMARCD1, SMARCD2, SMARCD3, SMARCE1, SMC1A, SMC1B, SMC3, SMO, SMYD2, SMYD3, SOCS1, SOCS2, SOCS3, SOCS4, SOCS5, SOCS6, SOCS7, SOS1, SOS2, SPI1, SPIB, SPP1, SRF, STAG1, STAG2, STAM, STAM2, STAT1, STAT2, STAT3, STAT4, STAT5A, STAT5B, STAT6, STK11, STK17B, STK3, STK36, STK4, STMN1, SUDS3, SUFU, SUPT20H, SUPT3H, SUPT7L, SUV39H1, SUV39H2, SUZ12, SWAP70, SYK, TAB1, TAB2, TAB3, TADA1, TADA2A, TADA2B, TADA3, TAF10, TAF12, TAF5L, TAF6L, TAF9, TAL1, TANK, TAOK1, TAOK2, TAOK3, TAP1, TAP2, TAX1BP1, TBK1, TBKBP1, TBL1X, TBL1XR1, TBX21, TCF12, TCF3, TCF7, TCF7L1, TCF7L2, TCL1A, TCL1B, TEC, TEK, TET2, TFDP1, TFDP2, TFG, TGFA, TGFB1, TGFB2, TGFB3, TGFBR1, TGFBR2, THBS1, THBS2, THBS3, THBS4, THEM4, THEMIS, THPO, TICAM1, TLR1, TLR2, TLR3, TLR4, TLR6, TLR7, TLR8, TLR9, TNC, TNF, TNFAIP3, TNFRSF10B, TNFRSF10D, TNFRSF11A, TNFRSF12A, TNFRSF1A, TNFRSF1B, TNFRSF25, TNFRSF4, TNFSF11, TNFSF12, TNFSF13B, TNFSF15, TNFSF4, TNIP1, TNN, TNR, TNXB, TOLLIP, TP53, TPM3, TPR, TPT1, TRAF1, TRAF2, TRAF3, TRAF4, TRAF5, TRAF6, TRAT1, TRIB2, TRIM25, TRRAP, TSC1, TSC2, TSLP, TTK, TXN, TYK2, TYROBP, U2AF1, UBE2N, USP15, USP22, UTY, VAV1, VAV2, VAV3, VCAM1, VEGFA, VEGFB, VEGFC, VEGFD, VHL, VPS72, VSIR, VTCN1, VTN, VWF, WDR5, WDR77, WEE1, WEE2, WNT1, WNT10A, WNT10B, WNT11, WNT16, WNT2, WNT2B, WNT3, WNT3A, WNT4, WNT5A, WNT5B, WNT6, WNT7A, WNT7B, WNT8A, WNT8B, WNT9A, WNT9B, XIAP, XRCC5, YEATS2, YEATS4, YWHAB, YWHAE, YWHAG, YWHAH, YWHAQ, YWHAZ, ZAP70, ZBTB16, ZBTB17, ZBTB7B, ZEB1, ZNF365, ZZZ3

Column: GCC-57-653-s002.xlsx-11-Unnamed_1
Genes (144): AKT1, AKT2, AKT3, ATF2, BCL10, CACNA1A, CACNA1B, CACNA1C, CACNA1D, CACNA1E, CACNA1F, CACNA1G, CACNA1H, CACNA1I, CACNA1S, CACNA2D1, CACNA2D2, CACNA2D3, CACNA2D4, CACNB1, CACNB2, CACNB3, CACNB4, CACNG1, CACNG2, CACNG3, CACNG4, CACNG5, CACNG6, CACNG7, CACNG8, CALM1, CALM2, CALM3, CARD11, CD247, CD28, CD3D, CD3E, CD3G, CD4, CD80, CD86, CD8A, CDC42, CHUK, CSK, CTLA4, DUSP3, ELK1, FYB1, FYN, GNAL, GRAP2, GRB2, HLA-DMA, HLA-DMB, HLA-DOA, HLA-DOB, HLA-DPA1, HLA-DQA1, HLA-DQA2, HLA-DQB1, HLA-DRA, HLA-DRB1, HLA-DRB3, HLA-DRB4, HLA-DRB5, HRAS, IKBKB, IKBKE, IKBKG, ITK, ITPR1, ITPR2, ITPR3, JUN, KRAS, LAT, LCK, LCP2, MALT1, MAP2K1, MAP2K2, MAP2K3, MAP2K4, MAP2K6, MAP2K7, MAP3K1, MAP3K2, MAP3K3, MAP3K4, MAP3K5, MAP3K6, MAPK1, MAPK10, MAPK11, MAPK12, MAPK13, MAPK14, MAPK3, MAPK8, MAPK9, MRAS, NFAT5, NFATC1, NFATC2, NFATC3, NFATC4, NFKB1, NRAS, PAK1, PAK2, PAK3, PAK4, PAK5, PAK6, PIK3R1, PIK3R2, PIK3R3, PIK3R4, PIK3R5, PLCG1, PPP3CA, PPP3CB, PPP3CC, PPP3R1, PPP3R2, PRKCQ, PTPRC, RAC1, RAC2, RAC3, RAF1, RRAS, RRAS2, SIT1, SOS1, SOS2, SRF, TRAT1, VAV1, VAV2, VAV3

Column: GCC-57-653-s002.xlsx-11-Unnamed_2
Genes (341): AKT1, AKT2, AKT3, ANGPT1, ANGPT2, ANGPT4, ATF2, ATF4, ATF6B, BAD, BCL2, BCL2L1, BCL2L11, BRCA1, C8orf44-SGK3, CASP9, CCND1, CCND2, CCND3, CCNE1, CCNE2, CD19, CDC37, CDK2, CDK4, CDK6, CDKN1A, CDKN1B, CHAD, CHRM1, CHRM2, CHUK, COL1A1, COL1A2, COL2A1, COL4A1, COL4A2, COL4A3, COL4A4, COL4A5, COL4A6, COL6A1, COL6A2, COL6A3, COL6A5, COL6A6, COL9A1, COL9A2, COL9A3, COMP, CREB1, CREB3, CREB3L1, CREB3L2, CREB3L3, CREB3L4, CREB5, CRTC2, CSF1, CSF1R, CSF3, CSF3R, CSH1, CSH2, DDIT4, EFNA1, EFNA2, EFNA3, EFNA4, EFNA5, EGF, EGFR, EIF4B, EIF4E, EIF4E1B, EIF4E2, EIF4EBP1, EPHA2, EPO, EPOR, F2R, FASLG, FGF1, FGF10, FGF11, FGF12, FGF13, FGF14, FGF16, FGF17, FGF18, FGF19, FGF2, FGF20, FGF21, FGF22, FGF23, FGF3, FGF4, FGF5, FGF6, FGF7, FGF8, FGF9, FGFR1, FGFR2, FGFR3, FGFR4, FLT1, FLT4, FN1, FOXO3, G6PC1, G6PC2, G6PC3, GH1, GH2, GHR, GNB1, GNB2, GNB3, GNB4, GNB5, GNG10, GNG11, GNG12, GNG13, GNG2, GNG3, GNG4, GNG5, GNG7, GNG8, GNGT1, GNGT2, GRB2, GSK3B, GYS1, GYS2, HGF, HRAS, HSP90AA1, HSP90AB1, HSP90B1, IBSP, IFNA1, IFNA10, IFNA13, IFNA14, IFNA16, IFNA17, IFNA2, IFNA21, IFNA4, IFNA5, IFNA6, IFNA7, IFNA8, IFNAR1, IFNAR2, IFNB1, IGF1, IGF1R, IKBKB, IKBKG, IL2, IL2RA, IL2RB, IL2RG, IL3, IL3RA, IL4, IL4R, IL6, IL6R, IL7, IL7R, INS, INSR, IRS1, ITGA1, ITGA10, ITGA11, ITGA2, ITGA2B, ITGA3, ITGA4, ITGA5, ITGA6, ITGA7, ITGA8, ITGA9, ITGAV, ITGB1, ITGB3, ITGB4, ITGB5, ITGB6, ITGB7, ITGB8, JAK1, JAK2, JAK3, KDR, KIT, KITLG, KRAS, LAMA1, LAMA2, LAMA3, LAMA4, LAMA5, LAMB1, LAMB2, LAMB3, LAMB4, LAMC1, LAMC2, LAMC3, LOC102723407, LPAR1, LPAR2, LPAR3, LPAR4, LPAR5, LPAR6, MAP2K1, MAP2K2, MAPK1, MAPK3, MCL1, MDM2, MET, MLST8, MTCP1, MTOR, MYB, MYC, NFKB1, NGF, NGFR, NOS3, NR4A1, NRAS, OSM, OSMR, PCK1, PCK2, PDGFA, PDGFB, PDGFC, PDGFD, PDGFRA, PDGFRB, PDPK1, PGF, PHLPP1, PHLPP2, PIK3AP1, PIK3CA, PIK3CB, PIK3CD, PIK3CG, PIK3R1, PIK3R2, PIK3R3, PIK3R5, PKN1, PKN2, PKN3, PPP2CA, PPP2CB, PPP2R1A, PPP2R1B, PPP2R2A, PPP2R2B, PPP2R2C, PPP2R2D, PPP2R3A, PPP2R3B, PPP2R3C, PPP2R5A, PPP2R5B, PPP2R5C, PPP2R5D, PPP2R5E, PRKAA1, PRKAA2, PRKCA, PRL, PRLR, PTEN, PTK2, RAC1, RAF1, RBL2, RELA, RELN, RHEB, RPS6, RPS6KB1, RPS6KB2, RPTOR, RXRA, SGK1, SGK2, SGK3, SOS1, SOS2, SPP1, STK11, SYK, TCL1A, TCL1B, TEK, THBS1, THBS2, THBS3, THBS4, THEM4, TLR2, TLR4, TNC, TNN, TNR, TNXB, TP53, TSC1, TSC2, VEGFA, VEGFB, VEGFC, VEGFD, VTN, VWF, YWHAB, YWHAE, YWHAG, YWHAH, YWHAQ, YWHAZ
